Paper: PMC9891201 (part 3 of 3)
Source: Rummagene, which extracts columns of genes from supplementary tables. Genes are given as human symbols even where the study used another organism, and not in the table's order.

Column: 41586_2022_5668_MOESM15_ESM.xlsx-ED_Fig_5r-Unnamed_1
Genes (2371): RNF25, NPTN, APOO, EIF3E, CWF19L2, ANKMY2, SF1, CLN3, TAX1BP1, PPP4C, ZFP36, ACTR2, PARP2, PXN, TFG, PHAX, USP8, LRRC41, DSCAM, WDR20, GLO1, COPS8, CHMP2B, RPL11, SAP30BP, CORO1C, SEC23IP, ZC3H15, PSENEN, CYBA, KIAA1191, ADI1, ESRP1, EPS15L1, NUDCD1, FTSJ3, COX19, COX6B1, IKBKG, ZNF23, EIF1B, CYB5B, DNAJA3, B2M, GMPPA, HSPA8, NDUFB11, ATAD2, LSM4, ZNF800, PRPS1, VHL, TYW2, NCBP1, PPIG, CDC42, EPS15, MED29, COX7A2, EEF1G, ROCK1, TM9SF2, CYB5D2, CDK2, DYNLRB1, ZNF3, DCTN2, KLHDC3, ATF5, KRR1, SYTL2, FTO, POLR2I, DDB2, TPM4, PUF60, TAF6, SCOC, PSMD10, UBAP2, NFE2L1, GTF2A2, XPC, RPL7A, CLU, MON1B, DDX41, NDUFV2, IDI1, TYK2, TXNL1, DCLRE1B, GGCT, ZNF121, ZNF738, MRPL50, MCM10, MPDU1, DECR1, ARMCX6, NMT1, MRPL1, MEA1, SLC38A2, XPO4, HBS1L, TPD52, NUP93, CSTF2T, INTS2, POP7, G2E3, RNASEK, COG5, TMEM106C, TRAFD1, EAPP, PDAP1, SMN2, PSMC5, TMPRSS4, PAK2, TRIP11, SPDEF, NET1, CDC5L, PDCD4, HSPA14, MCTS1, LYPLAL1, TRAPPC6B, BYSL, CLPB, IRX5, MRPS18A, C12orf43, FLNB, NCOA4, ZW10, TMBIM6, COX11, GEMIN6, SLC37A4, RPL35A, NOSIP, POLR1D, ARCN1, PTBP2, ASF1A, IPO9, PRPF3, TPD52L1, PPIC, STYXL1, MRPL18, NME1-NME2, TMEM116, PWP1, VPS41, SCNM1, SMAD5, ARMC1, PRDX4, MRPL13, TIMM17B, CCDC9, PLD3, PEX39, PRPSAP2, RBM4, DSTN, PACSIN2, MYH9, RBMX2, KIDINS220, CHLSN, TARS2, VDAC2, NUDCD3, TSR2, ZNF428, ANXA2, PTCD3, SQLE, CEP120, TRPM7, OCIAD1, NIP7, FTSJ1, UEVLD, AMD1, CDK7, CADM1, HAT1, WDR36, NOB1, ZNF146, ATIC, CHD6, VPS28, TRIM41, NDUFS4, NAP1L1, LSM7, AP3B1, SUPT7L, ANKRD42, CTNNBL1, NCAPH2, SLC30A9, ECSIT, MRRF, IFRD1, MRPL21, TSPYL1, ZDHHC6, ALG8, QTRT1, TCERG1, PSMF1, COL1A1, DUS3L, SLC35A5, PPAT, PLEKHM1, RAB9A, PRDX1, ZNF24, RPL26L1, UBE2T, MOSPD1, FKRP, TRIAP1, GLA, C1QTNF6, BLOC1S1, NHP2, FOS, BCAS4, POLR1E, ASMTL, TM2D2, MELK, UQCC6, EDF1, SNRPC, ZNHIT3, TSPAN6, MRPS24, IKZF5, TIMM17A, COPE, MGMT, TMEM179B, NIPA2, ATG7, CBX3, GRIPAP1, PDIA4, URM1, CRIP2, SMS, THOC1, POLR3K, STK38, EIF1AX, NPDC1, DLGAP4, LRPAP1, LAS1L, ATP6V1D, SNRPB2, AURKB, ALDOA, NDUFA5, CS, C14orf93, SF3B2, DLGAP5, PSMC3, TP53, METTL2A, RPS6KB1, ELOVL2, IPO4, ZNF280C, ZKSCAN1, MRPS18C, POLA1, PSMD9, PDIA6, HNRNPAB, DDX49, DYNLT2B, SLC25A40, BRCC3, CDC40, RNF40, EBAG9, AP2S1, SLC39A6, MARCKS, SIN3A, HTATIP2, CALCOCO2, MNAT1, UTP14A, SLC35B1, RBM23, NOP2, CRYZL1, RPS7, ARPC3, SENP6, DRG1, GAA, PTER, TAF1B, ARMCX3, SPC25, OSBPL9, TCEAL4, CKS2, ZNF629, DNAJC7, BLOC1S2, PITRM1, CBX8, SPIN1, CSDE1, SCPEP1, THUMPD3, CCNE2, IGFBP5, C12orf57, SYTL4, CREB1, MYL12B, VPS25, KRI1, CPSF2, CYCS, ACAT2, UBL5, ADAMTS19, NUCB1, NDUFB2, CD164, TSPAN31, ENSA, CCDC127, SDR42E1, ATP6V0E2, OGFR, MYBBP1A, MRPS9, LAP3, PSMA3, OSTF1, RPL36AL, UXT, LSM3, SNRNP48, TAF2, ZNF680, TKT, PHTF2, PRPF18, PDHX, EEF1A2, TMED2, TMEM128, CUX1, PIN4, CDC25B, TRAPPC1, NUP43, TOB1, TUFT1, MFAP1, YIPF3, SPCS1, AKAP8, MRPL11, MTUS1, EIF3H, CD59, AKIRIN2, SNX5, KIF18A, RPL13, NHERF1, NEDD9, CPSF3, PPIL2, SF3A2, TMEM192, IFITM1, RARA, TNPO2, CHEK1, SNRPA1, NMD3, HDHD2, CREBZF, MORF4L2, SIAE, MRPS10, PRIM1, JUN, VAMP7, NCAPD2, COIL, NDUFB6, AP2M1, NADSYN1, LMTK3, ZNF14, STX5, ANKFY1, PSMD4, PCF11, DDX21, NT5C2, CTDSPL2, DDB1, AP1S1, PAPOLA, HSPB1, CCND1, DHRS4, SNX6, ZNF789, PFDN4, OSGIN2, PLCB4, MPV17, TOM1, CRBN, WDR89, RUVBL2, BAIAP2, XYLT2, SMTN, ACTB, TCEAL1, BANF1, CIAPIN1, CAPRIN1, RAE1, POLH, PHKG2, S100A10, TOMM20, CHCHD1, DHX34, RPL14, RPL37A, GALE, LASP1, RRM1, NUMA1, LMNB1, SAP30, HSPA4, MPI, TM7SF2, PRKAA1, NEDD4, BCAS3, ATXN7L1, EEF1E1, SELENBP1, FOXA1, LSM5, IRX3, STX4, RNF138, GLE1, MDM2, BCAS2, UQCC4, ISCA2, DRG2, DTWD1, RAB11A, MCM4, ZNF700, CDK4, PRDX3, DNAJC25-GNG10, TERF1, DNAJC15, CSNK2A1, HMGB2, CCS, IER5, TRAPPC4, GDI2, DDX17, TCP1, PLEKHA7, COG1, ANKRD12, SCFD1, TOMM7, BCKDK, GDF15, NOPCHAP1, TMEM14C, NAT1, ZDHHC4, MRPL20, QPRT, IGBP1, BAIAP2L1, WNK1, CCAR1, LSM6, IPO7, POLR1A, CCT8, MFSD8, HMGXB4, IMP3, CCNT1, GGA3, RAN, UBE3C, FBXO21, SUV39H1, FAM133B, MED31, FUNDC1, POP5, MRPL33, SRI, HSPBP1, ALDH18A1, DKC1, SNAPC1, UBXN1, BCL2L12, MDH2, MYH10, LDOC1, UBR5, RFC5, ANAPC5, PCMT1, STIP1, DTX3, PIGT, PREB, ZRANB2, ACBD5, GOSR1, ZNF397, TUBB6, UFM1, CNOT2, PLK4, SLC35H1, TMEM64, SIVA1, ZC3H14, LGR4, GPI, CCNI, PIGA, ERAL1, SLC39A11, RANBP2, RNF34, UBR7, TCF25, SEMA3C, MKRN2, SDR39U1, BZW2, CCDC124, CFDP1, PSMD2, PPP2R5E, POLR2F, THOC2, SNRPD1, TOMM22, ELOF1, GMFB, POLR2G, ARAP1, MRPL32, THBS1, UBE2A, SFI1, PNKD, NDUFV3, PHIP, VPS45, C15orf40, COXFA4, MB, TM9SF4, RNF114, ATP6V1C1, PGM3, ANGEL2, SIDT1, CAV1, RBM34, MAX, HSD17B4, ID2, HUWE1, TRIM25, SDF2, SS18L1, FYTTD1, ZBTB11, NAPG, WDR82, SNRNP70, TRMT61A, HSP90AB1, PKP3, FAF2, COPS3, VRK3, APEX1, LYPD3, ISOC2, MAGI3, RAB8A, DLD, ZNF43, CBLL1, RPL13A, TOX4, LTA4H, ATP1B1, DEPDC1B, C6orf141, PRMT2, TIMM44, SYNCRIP, ATG4B, SUCLA2, GPBP1L1, DMKN, TMEM97, DYNC1LI2, SPOP, STX17, TSPYL5, WBP11, CHEK2, PI4KB, RPL10A, NUSAP1, BCS1L, TUBG1, MRPS11, PRPF39, ACOX1, VCP, MKLN1, CLEC16A, SULT2B1, RPLP2, SFXN1, LARP7, TPP1, WDR53, NDUFAF2, PIP5K1A, PSMD12, ZNF253, STOML2, ATF7IP2, CYP2R1, SYPL1, EIF4G2, SCAMP2, HLA-DRB5, RBM25, ELP4, PITPNB, NOL10, RPS27L, CEBPZ, PHF5A, GPN3, DHX8, SMN1, CEBPB, MEPCE, PRMT1, SMC1A, OLA1, MAP7, SNRPE, DEF8, SBNO1, ZFAND6, FUNDC2, ABCF3, SLC25A38, NDUFB1, TRIM38, ATF1, GRWD1, RPL23A, DUT, CNPY4, LEMD3, CNOT3, GNS, CEP70, SOD2, SYMPK, GNL3L, NDUFB9, PHB2, PIP4K2C, RPS5, ARRDC3, TMPO, CETN3, ZNF33B, CCNC, DNAJC17, ABCB8, RPL38, U2AF2, NDUFB4, PMS2, NDUFA12, WBP2, TBL2, CLDN7, MED16, SYCP2, XRCC1, RNASEH1, MYL12A, AIP, ABHD2, TUT1, BBS4, DOLPP1, STC2, ING4, BCAP31, TFPI2, MRPL42, ZG16B, POLR2J, NANS, ZBTB6, ZFAND1, MBNL1, SPCS2, DAAM1, FEN1, MCM3, CSTF2, STRADA, DHX36, RABL3, AIG1, CDK5RAP3, SET, PTPN6, PRR13, SOD1, IL17RB, SRFBP1, COPB1, CALR, RLIG1, RAB3IP, ALG13, RFX5, PPP5C, DYNLT1, CEP15, NR2C2AP, PSEN1, RBM10, ARMCX1, BAZ1A, PMPCA, PCNP, SYAP1, SLC7A6OS, WDR73, NUCB2, AP2B1, POLR1C, PGK1, RNFT1, SRRT, IVD, PGRMC1, PPP1R15A, TRPS1, TGOLN2, ORMDL3, CDKN3, PEBP1, PUM1, MRPL27, AP1B1, NUDT1, USP32, MGST1, TPBG, MRPS28, LMAN2, CMAS, MTHFD1, CDC123, PDLIM5, PPID, TBCE, GALNT7, GOPC, PSMG1, UBXN7, RNF146, HMG20A, RBM19, WTAP, ZNF600, ZFAND2A, MEST, DDX56, RPL27, AMZ2, PSMC2, DDIT4, TMX1, PSMD7, ZDHHC9, PPP3R1, PSPH, MED28, SERTAD1, LENG1, NACA, DHX38, MBD4, EXOSC2, SLC1A5, NSL1, RETSAT, RPL23, CCNB1, TFPI, IFT20, CHD2, CUL4B, EIF3G, SLC29A1, UNK, RAF1, RRP15, ATP6V1A, MLF2, SERINC1, PBK, WDR48, ZNF195, RDH11, RPL41, CPSF6, SMC4, RAB5B, GADD45B, MLPH, USP3, TET2, MRPL54, CLDN4, NUP107, PSMD5, GFRA1, CBR1, FBXO22, MASTL, KIF14, CCDC47, LIN52, ARF5, MYOF, PUS7L, HDLBP, PHPT1, QNG1, PYGB, MED4, TEX10, PREPL, TMEM33, RPSA, RMND1, UPF3B, ARF6, MTCH2, XAB2, TRUB2, APOL2, DAD1, PTPN1, ITCH, ANP32E, FTL, PMPCB, ZNF552, RPL7L1, RFXANK, NAT10, TOR1AIP1, GDE1, CALM1, AZIN1, USP5, PSMB4, ZNF761, TMEM18, PHKB, SPINT2, BCLAF1, UBE2L3, HNMT, TBL3, TSLIG3B, EXOSC8, INTS12, MIF4GD, OXCT1, AQR, CNDP2, UTP18, CLDN3, CSE1L, NCAPG2, EIF2S3, NPM1, PPP2R1A, ERH, POLR2C, DIABLO, RPL26, CDC26, NHSL1, PPIL1, HNRNPL, HNRNPK, PPA2, CHMP5, SSR1, SNX1, VRK1, NDUFA8, HNRNPF, RPL34, VAMP1, COX7A2L, RAB14, PPIB, RPS6, ZNF254, ZWINT, ISG15, BUB1, SLC39A9, NDUFS7, PTBP1, PSMA7, ZNF429, TTC39B, NR1H2, TAF15, LCMT1, ARLN, BCAT2, CBX5, EIF6, CCDC86, NOP16, BLVRB, EEF2, HNRNPH1, ATP6V1F, DMTF1, VAMP8, CABYR, RPP30, UBE2N, GHITM, ENOX2, NUP85, DNAJA1, RECQL, NDUFV1, PRRC1, ZNF714, SF3B5, DYNC1I2, TUBA1B, TMEM14B, CUL5, FUS, HMGN1, NCAPD3, CKB, NDUFS6, SUGT1, SLC11A2, NSDHL, LIMA1, EIF4B, ZNF449, IDH3A, TMEM69, TUBA1A, PSME2, THYN1, MBTPS1, RPS4X, TMEM14A, SETX, ACIN1, SLC25A29, GTF2B, POLR2B, DKK1, TBCB, SUPT6H, CKAP5, TCTN3, RPS20, PTGES3, GRN, PRSS8, SSBP1, FASTKD2, DAZAP2, FIGNL1, BCL2L1, PRKDC, CLK4, NUP205, TUBA1C, TRNT1, WDR11, TFAM, TRIM59, LIPA, L3MBTL2, SERF2, CTNNB1, MAGOHB, LDLR, THOC5, MRPL15, SLC39A4, RSBN1L, PPP1R3D, BACH1, PAICS, SLC38A1, SLC27A4, FKBP1A, AP1G1, EZH1, CCDC125, ZBTB4, DOCK1, THUMPD1, WDHD1, IDH3B, PHB1, SEPHS2, TST, TMEM120A, FCF1, RPS28, ARGLU1, STAG2, CALU, ZNF468, CD151, RSL1D1, HADH, AAMP, ACTR1A, ACBD7, PPM1D, CCDC59, TRIM4, FIBP, C11orf52, HEXA, SIRT6, TAGLN2, ARHGEF9, DDX3X, MRPL3, AGR2, RAVER1, KRIT1, BOLA1, RPA3, ASAH1, EPN3, DHX15, PDHA1, SLC25A30, TFPT, RPS27A, RPL39, SERPINA3, MAZ, VPS35, TSEN34, RAB11B, PRPF6, SDHD, PISD, MPZL2, PSMA2, RPL4, DYNC1H1, BNIP3L, ZNF410, HSD17B12, MED11, CHCHD3, RARS2, RBMX, EWSR1, SDF4, POLR2J2, CLP1, ABCE1, ZNF431, DDRGK1, ID3, TMEM216, GOLGB1, PNO1, PMM2, MTRFR, WRAP53, RTN4, HNRNPM, GTF2F1, P4HA1, EIF4E, SAXO6, ANP32B, CIB1, KRT19, MAPK1IP1L, GNG5, MRPL39, PPP1CC, LDAF1, UBE2G2, PLP2, SSB, GSPT1, AHCY, DNM1L, KCTD3, RNF181, TPX2, NCOA2, C19orf53, ARF4, MGAT2, ELP3, MAFB, TSC1, APRT, UBE3B, UCHL3, BBX, SEC23B, SUB1, PDS5B, DDX19B, MXD3, MKS1, POLD4, TTC5, RBX1, FKBP15, PSAP, POF1B, NUP37, FBL, ATPAF2, ENY2, TXN, POLE3, PRC1, BUD13, GPATCH1, TEX264, POP4, UTP23, GTPBP4, NDUFA1, RSU1, BET1, ANKZF1, RPL30, NIPSNAP3A, ISG20, TMEM43, PI4K2B, PCYT1A, OGDH, TAF11, AHSA1, ASB8, HNRNPA1L2, EXOC6, FIS1, SCCPDH, TMEM11, SNRPA, GNL3, USP10, CHID1, GBF1, KIAA0586, CLIC4, ECHDC1, ILF2, ZNF143, LITAF, SH3YL1, CDCA3, ARPC2, FABP5, GRHPR, ADAM9, CD63, AKAP8L, HDDC2, ZBED5, METTL2B, AURKA, CD2BP2, ELOVL5, VGLL4, MTFR1, HELQ, ETAA1, GART, BTG2, HBP1, DHRS7B, MAGEF1, MPHOSPH8, SACK1B, ISCA1, GPRC5C, NOAZFP, PIAS4, OGFOD1, TMEM168, MAN1B1, RTN3, EIF3M, CSPP1, SULF2, SF3B4, M6PR, PNRC1, PRNP, PCK2, PSMC6, GTF2E1, CAPZA2, NECAP2, PDIA3, SLC6A14, CDC27, DPF2, RBM27, SAR1B, RBM12B, BIRC5, PSMD11, HEXIM1, KYNU, RANBP17, RPN2, CCT5, OAT, TAF8, METAP2, MMGT1, POLR2H, DIDO1, TBC1D15, ZNF664, CEP290, SLC25A6, SAT1, YWHAB, COPZ1, LENG8, CHMP2A, COX6C, INTS8, HPRT1, NUDT21, EIF3K, TWF1, CAPN1, PRKAG1, NUP188, UQCRC2, RERG, RPL36A, RNASEH2A, GGH, ZFX, HSDL2, ABHD4, MMS19, UPF2, PPA1, CUTA, MRPS12, RALY, LIG1, TMEM109, ERGIC2, VEZT, SNX24, GTF2H2C, COPS2, POLR2L, POLD2, CCT6A, DCTN3, TM2D3, SEC61G, TERF2IP, VAC14, GADD45G, S100A11, APEX2, GTF3C2, PAK1IP1, SEZ6L2, MYO6, ZNF766, DYNLL1, TUBGCP4, CAMLG, CANT1, PAF1, RABEPK, CYB5R1, C2orf76, SLC5A6, COPS4, CENPN, HNRNPU, LY6E, STAU2, HDAC11, MRPL49, PHF6, TALDO1, TFRC, MED6, C5orf15, NDUFA6, PSMD13, TNPO3, RNGTT, GINS1, DHRS2, ZDHHC17, HIGD2A, MGP, PGR, WDR77, AIFM1, TCEAL3, MT1X, INCENP, RRM2B, CBX6, GDPD3, GOLPH3L, FRMD5, TDG, SSR4, CHM, TLE3, VCL, NRBP1, NUP88, THAP6, RGS3, CAT, GSTZ1, HIRIP3, POLR2K, STEEP1, RAB18, PNPLA8, IAH1, KAT5, ASNS, HYLS1, FZD6, TBCA, BRCA1, HMBS, ARL1, RNF213, CLTA, NQO1, SHOC2, WWOX, EXOSC5, SEC61B, FDFT1, MTRF1, OXA1L, TMEM9, STAU1, RPS21, PNN, RINT1, UTP3, GPD2, MRPL43, OAZ1, PRR11, TMSB10, TEX14, CPNE3, PTGR2, MAGT1, MPHOSPH6, CDK5, CAPNS1, CTSA, GSN, LGALS3, FLII, RPS2, SNAPC5, GPS1, DDX52, ATF2, SYT1, FSAF1, ACAT1, HNRNPR, POLR3F, IRAK4, RUVBL1, ACOT8, PRDX5, UTP6, CYB5A, CTBP2, DRC8, S100A6, FANCL, ERBB3, SRP19, SON, CIRBP, PPP1R15B, RANGAP1, ATP6V1E1, RRP1, SCD, TDP1, MAGED2, COPS5, CYB561, UBE2Z, CSRP1, OS9, TRAF2, SDC4, CDKN1B, PFDN5, HEATR6, ISOC1, STAP2, OGT, GLOD4, RBBP6, RAD23A, RRM2, BRMS1, ALCAM, MRPL52, PABIR2, ITPA, LEO1, BMP7, DNAJA2, NSMCE2, SHMT1, PSMC1, NDUFB7, BCCIP, BAG3, ECH1, PRPF4, ARHGAP1, WWP2, YWHAE, PAPSS1, TRIM28, FANCD2, TBPL1, GABARAP, THADA, PUS1, ROMO1, DDX6, SLC3A2, CTTN, MAPT, NCOA3, ACP1, NDUFS1, HEATR5A, RBBP7, RNF20, ACAD10, KPNA2, HINT3, DLG3, FKBP3, NUDT16L1, PPP2R1B, CLNS1A, APPBP2, IREB2, ZNF430, ZSWIM6, S100A8, JAGN1, WDR41, SNAP23, EFTUD2, PTS, PIH1D1, MBIP, SNX13, BLVRA, RAB3D, VPS8, TRIP4, SRP54, UBA1, GRHL2, SUPT4H1, RNF4, ZNFX1, BRIP1, RPS9, RPL18, NFIC, MAPRE1, CTNND1, COX17, MAGED1, PPP1R13L, PPIA, TOM1L1, PC, CLTC, DPAGT1, TPI1, COG4, RALA, TNFRSF1A, DCTN5, TK1, SUPT5H, MDK, PNRC2, TCHP, HES1, LYRM2, PCBP2, ACLY, NAPA, DLG5, DCP1A, HMGB1, ALKBH6, ZNF581, GOT2, RAB1B, CCDC25, CWC15, AKAP9, SART3, DDIT3, NPY1R, CISD1, ZBTB33, TOP2A, MT2A, SPCS3, TXNRD1, SEC16A, TRA2A, SMARCA5, EEF1D, NONO, LSS, GMPR2, METTL1, TSFM, ARFGAP2, CBX1, MRPL51, FANCI, CCDC90B, WSB1, EID1, OTUB1, UPK2, TBCC, CCDC120, PDRG1, RPL18A, ANXA5, SDHA, NUTF2, CARHSP1, CSTF3, APOD, DDX46, DNAJB12, ZNF695, ACO1, CHCHD2, PSMB10, GNAS, ZC3H4, TRAF3IP2, FBRS, DNMT1, SQSTM1, CD9, CHORDC1, COX7B, KPNA3, ZCCHC10, LTBP3, PDZD11, TMED10, CCNG1, C8orf76, GSTO1, ZNF217, RAB1A, RAD51C, RSRC2, ZFYVE21, LLPH, UBE3A, CEPT1, NME3, HAGHL, MRPL10, HCFC1, HNRNPUL1, SLTM, NFIB, SPAG7, SF3B3, DYNLT3, VPS72, TUBD1, TROAP, METTL3, GSTK1, NBN, RPL19, ETFB, RNASEH2C, ACTN4, GATA3, RWDD3, AKR1C2, ARFGEF1, FBXL3, POLB, SLC39A8, STOM, ING5, DCTN6, NDUFS3, TTC9C, PRPSAP1, IFITM2, VAPA, FASTKD4, CST3, EIF2B4, GTF2H5, PRKAR1A, SEC31A, DDAH2, KRT80, U2AF1, HMGB3, ZNF394, ABCC5, OSBPL2, HMOX1, AASDHPPT, ZNF784, BTRC, FAR1, DNAJB6, FARSA, ZFP36L1, MRPL9, AAAS, KNTC1, XPNPEP3, FLNA, PSMC4, TSC22D1, IER2, XRCC3, PSMA4, PLRG1, TMED9, RPL10, NUFIP1, ZNF675, PGAM1, RAD51, SERPINB1, EIF4G1, UQCRQ, PPM1B, PDCL, PSMB3, NEDD1, PSPC1, JARID2, DPM1, CNBP, BUB3, ZNF239, NAT14, CAP2, UQCRH, RRS1, NDUFA10, PMAIP1, PARN, MRPS35, ERP29, RPAIN, ZNF267, RFWD3, TNFRSF10B, RNH1, MED21, SNW1, SUCLG1, MED27, ACTR10, GTF2H1, GPX4, GNPAT, PTP4A1, ZWILCH, EIF2S2, MTPN, ATXN3, PDHB, XRCC6, CENPF, RPL21, EXOC4, PAFAH1B3, HCFC1R1, ARSG, ZNF317, IPO5, UBE2C, CAPS, TRAM1, RNF19A, CPT1A, CKAP2, GNPNAT1, ATP6V1H, PDXDC1, TUBGCP2, NFAT5, BCL10, YIPF5, CDC6, CWF19L1, REEP5, NUDT2, MRPL14, NPC2, SAE1, DYNC2LI1, CCNB1IP1, ETHE1, IDE, SLC25A5, VPS29, SFXN2, PPP1CA, PRDX2, PRKCSH, ZNF138, PEX11A, AKR1A1, RNF26, LAPTM4A, GAR1, RECQL5, PFKP, B3GAT3, PSMB7, TGS1, NOLC1, BNIP1, MAT2A, KCTD10, YWHAZ, RBM28, ESCO1, INTS3, ANLN, RWDD1, CGGBP1, ATRX, ANXA7, ANAPC7, IDH3G, BFAR, CCDC28A, ERGIC3, IER3IP1, DBI, KDELR1, CUTC, NARF, ERP44, LGALS3BP, ABT1, PRPF8, USP16, OTUD6B, DDX5, SKAP2, ARMCX5, PGM2, MRPL23, EDC3, PRIM2, TFAP2A, BUD31, GTF3C5, NSF, SEL1L, SOX4, DYNLL2, GINS4, ADSL, TIMM8B, CFL1, BCL2L13, ECHS1, GLUD1, AREG, SPTAN1, PSME1, TRIM37, ETFA, CASP3, MTX2, ZMIZ1, RFC3, ACO2, UBR1, SND1, TIMP1, LARP4, PSMA1, EED, SCAMP1, PKP1, PDCL3, OIP5, CORO1B, ACTG1, ENO1, CDH1, BCDIN3D, ZNF100, MCM5, UBA52, DAGLB, G6PD, SERTAD3, TULP3, COPS6, GABARAPL2, DDX24, SLC35A2, LAMP2, DNAJC30, SAFB, SNRPB, DNASE2, CALM3, USP53, DRC4, KRABD5, YME1L1, UBR2, DCPS, UQCRB, NASP, CCT2, TIMM10, DTYMK, ELMO2, DENR, LSM1, DBF4, ARNT, MAD2L1, EIF1, POR, FAM32A, ALKBH5, MAD2L1BP, BTG1, PRCP, S100A14, YAP1, VTA1, TFF1, UBC, CDC42SE1, GTPBP10, ELMOD3, MTBP, DHODH, FRMD4A, PLXNB2, TIMM23, TMEM209, POMP, VDAC1, PICK1, NSMCE1, TATDN1, GPNMB, XPNPEP1, RBM39, LIN7C, ARHGDIA, MIER3, FBXO3, FAU, SNX2, LMBRD1, RPL31, CDKN1A, PNPT1, SERINC3, EEF1B2, DCTPP1, APTX, BSCL2, SIDT2, RABGEF1, COQ5, EEIG1, SGTA, MCL1, SAR1A, CASP6, MCM7, HNRNPC, HNRNPH3, MTHFD1L, TFAP2C, HMGN3, PCNA, ESD, EMG1, HELZ, MTIF2, PICALM, NUP35, SDCBP, POLG2, MAP4K3, NUBP1, SLC25A3, APH1A, NINJ1, MYADM, SAP18, ZFYVE1, SUPV3L1, RAD18, NDUFS8, ID1, COX4I1, ADH5, PPHLN1, MAEA, ARMC8, PPP6C, ZNF22, RSBN1, GOLT1B, RBM4B, PDLIM7, CTR9, TIMM13, ALDH7A1, ZC3H13, ATF4, IGF1R, SSNA1, ELMOD2, AP1M2, CD44, OTUD7B, CUL2, CSNK1D, AEN, CBS, TMX2, S100A13, CDK10, UTP20, TMEM138, MRPS33, TPT1, MPHOSPH9, ZNF765, IQGAP1, NUP160, PTMS, HSP90B1, RPL37, HDAC2, METTL5, RDH13, PSMB6, EHMT1, MTIF3, HMGCL, NDUFA3, INTS4, C1D, COMMD6, GOSR2, RAB7A, CTSB, PPP1R12A, SRPK1, CLEC2D, MRPS7, SPAG5, GSTO2, RPS12, LTV1, CHRNA5, PSMD8, ADK, PTGR1, GANAB, DPH5, MRPL28, MRPS23, TUG1, CANX, TM2D1, UCP2, G3BP2, ELF3, L2HGDH, TIMM8A, ASS1, NDUFA7, SURF6, EXOSC1, PARP4, ECD, GAPDH, PAK4, PRKD2, INPP4B, TNRC6B, OSGIN1, MSMB, OAZ2, ZNF7, AP4B1, SNRPF, UNC45A, LDHA, LYPLA2, CLPX, CETN2, SS18, GPBP1, ANAPC11, ZC3HC1, DPP3, ADIPOR2, ZGPAT, CHMP1A, BIN3, TPD52L2, C9orf78, YIPF6, ALKBH1, SNRPD2, IBTK, UBB, NCBP2, SRRM1, WDR74, STT3A, RBPMS, PPP1R7, TOM1L2, GTF2H3, SIRT2, COASY, ZBTB17, PLK2, DUSP3, MLX, RAB8B, DHX40, SAFB2, CNOT4, AFMID, TMEM126B, PIR, SEC61A1, TSPYL4, OSTC, CSTF1, DSP, ANKRD46, LGALS1, ZC3H18, CLIC1, CYP1B1, RBM42, TAX1BP3, CCNK, SUV39H2, ANXA9, TTC8, ABI2, MRPL45, DDX1, YTHDF3, TSPAN15, C11orf58, TP53BP1, SNX14, UNG, FXYD3, BDH2, LACTB2, ZNF326, HSD17B10, SNX17, RIC8A, ARAF, SRP72, RPL28, SVIP, MAPK6, N4BP2L2, CDK5RAP1, ST13, VDAC3, NECAB1, GPRC5A, PKNOX1, PPP2CA, STRAP, POLR2A, METAP1, CCNB2, DHPS, RPL27A, PIAS1, SMARCC2, DNPEP, KLHL28, XRN2, PHLDA2, VASP, ATP6V1G1, TXN2, SHMT2, RPL3, RBM3, ZNF75A, MRPL17, DDX23, PRSS22, LTBP4, SLC35A1, PJA2, NFS1, RPL35, PTTG1IP, IFNAR1, HNRNPD, CD99, VPS18, SMNDC1, TMEM101, CD2AP, CLIC3, GMNN, ALG5, INTS6, KANK2, TIMM9, FBP1, NOL11, BMS1, BSG, NUMB, MCRS1, RPAP3, PDCD5, IFT57, COMMD4, SPNS1, NRAS, DHRS7, UBE4A, CCDC22, TMEM60, COMT, C14orf119, TAF9B, IPO11, RFC2, LMAN1, ZNF480, RAD54L, IGSF1, IMMT, COMMD5, NDUFB3, MYL6, NUFIP2, TSR1, TXNL4B, PQBP1, NUDT5, MTHFSD, VAT1, USP11, CNOT1, IFITM3, TRAPPC2L, LMBR1, ZNF706, NMRAL1, RPL36, MAP3K11, DDX27, ZNF669, ADRM1, HSCB, KITLG, NDUFB10, LCN2, SPRYD3, TMEM70, PSMB1, XBP1, KGD4, DHFR, MRPL2, UBE2V2, EVPL, SUMF2, GPN1, MORF4L1, CDKN2C, STXBP4, NUDT15, TMSB4X, TCF7L2, PPIL4, APIP, LGALS8, CCDC34, IRF3, ACP2, IFI27L2, NOL6, KPNB1, ORMDL2, SP2, ZMYND8, USP15, CSTPP1, PRPF31, HIF1A, RAD17, MRPL48, VBP1, PRMT5, MKKS, PSMG3, HSPA5, SKIC8, DCXR, RPN1, MOCS2, CAPZA1, CSTB, SNX12, RNF6, RNF43, EIF2S1, TMEM208, TOMM34, TMEM126A, ZCCHC9, SUPT16H, RAP2C, CITED2

Column: 41586_2022_5668_MOESM15_ESM.xlsx-ED_Fig_5s-Unnamed_1
Genes (1185): SDR39U1, PIAS1, NDUFA5, TMPRSS4, TXNL4B, RBM25, THBS1, RBM4B, TOMM34, NDUFB4, LAPTM4A, PCK2, SNAP23, TKT, NDUFA1, CD164, NOL6, PRDX5, VAPA, PMAIP1, G2E3, ZBTB33, SON, CIRBP, OIP5, MLX, LDHA, TRPS1, CSTF2T, ALDH18A1, CSTB, PRSS22, GTF2A2, SART3, PCF11, AKAP8L, HSD17B10, GLA, ANAPC5, CDC42, GFRA1, GDI2, VAT1, ACAT2, DUT, TRAF2, FIGNL1, TIMM44, NUP93, TMEM33, SRRT, C15orf40, GMPPA, JARID2, CPT1A, ZNF397, CCDC34, UFM1, NDUFA12, EEF1G, NCAPG2, NCOA2, NUDT21, CRBN, PRDX4, ANKRD42, TM9SF2, TSC22D1, AP3B1, SLC25A29, GNS, OXCT1, UTP14A, MED11, STC2, TTC8, THUMPD1, SPCS1, RBM39, DRC4, MAFB, SNX5, NDUFB11, TRIAP1, LENG1, AP2S1, HSD17B4, ATXN7L1, ASB8, PEX39, HMG20A, PPP2R1B, ZNF138, FAU, HNRNPL, CLDN4, OTUD7B, CCNT1, PGRMC1, RERG, SERTAD1, GTF3C5, HSP90B1, P4HA1, PIGT, ARRDC3, CUX1, EEIG1, SMNDC1, ZNF253, RTN4, ZBTB11, MDM2, ERGIC2, SPCS3, PIGA, NFS1, POLR2J2, PCMT1, LYPLA2, ISCA2, ZCCHC9, IFNAR1, TFAP2C, DSCAM, TMBIM6, RPL36, GBF1, RPL34, TUFT1, ARGLU1, GRHL2, ALKBH1, NPC2, SLC1A5, ZNF784, DNM1L, IKBKG, ABCF3, RRM1, VRK3, RPA3, CFDP1, CAPN1, TYW2, TAF1B, TOMM7, HDDC2, GSTO2, NDUFB1, NOAZFP, ID1, RBM12B, MAP4K3, SNRPA, UBL5, TSR1, C12orf57, SMS, TIMP1, PDZD11, HNMT, CETN2, ANKRD12, ATP6V0E2, ZKSCAN1, MDH2, PTBP1, GPNMB, NACA, UBB, SAP30, SNRNP48, SEC61B, PLK2, WDR89, GLO1, PPA1, RGS3, ZNF600, ZNF14, TIMM8A, PISD, ZNF239, XRCC3, DHX8, DHX34, ZNF669, ZBTB6, CKAP2, IRX3, RNF19A, MAGED1, VCL, TRNT1, PTBP2, RNF34, GATA3, ANXA9, TRIM59, SAR1B, MIER3, ATF4, CTSA, RNASEH1, POLE3, TM2D3, UQCRH, SERINC1, MAT2A, PHAX, SRFBP1, MYOF, TSFM, SPAG7, RPL41, ACO1, LENG8, ZNF629, WDR74, C19orf53, RAVER1, ALDH7A1, UBA52, TFF1, CBLL1, SMN1, THAP6, PHB1, YWHAE, FUNDC2, ENSA, ABT1, ARMCX5, APTX, POLG2, LGALS1, TFAP2A, ZFX, DTX3, TMEM168, CUTA, HEXA, AURKB, PICK1, B2M, XAB2, EXOC4, CCND1, ASS1, ACAT1, PTGR1, ZNF714, PRCP, PLK4, HSPA8, RPL35, C12orf43, PHIP, YWHAZ, ABCB8, OS9, ISOC1, TRIM38, HCFC1, PPIA, ZGPAT, C8orf76, ZNF430, SSR1, ZFAND2A, MRPL42, PSMD8, SLC25A30, TUBGCP4, MRPL3, UBE3B, MFSD8, SNRNP70, RDH13, RALY, FAM133B, MRPS35, RPL35A, NUDT2, MAD2L1BP, SYNCRIP, PNRC1, WDR41, ZNF429, SEC61G, DECR1, TMEM14B, COPB1, MYL6, RPL36A, RNASEH2C, TCF7L2, CCDC120, SLC3A2, PPP2R1A, MRPS28, COMMD6, SND1, TPD52L1, APH1A, LIN7C, ADRM1, GRN, TIMM10, PSMA2, CHMP5, POMP, SOD1, ENO1, VTA1, SPCS2, VAMP1, RPN1, ARMCX1, CCNE2, HMGXB4, ZC3H4, SLC7A6OS, RPL18, EZH1, LMNB1, MGMT, WDR73, PGAM1, ZBED5, COX6C, TMEM179B, RPSA, RNF146, RPL26, NEDD9, HSDL2, PAK1IP1, CNOT3, CTSB, MTHFD1, PRMT2, CHD6, GDF15, GTF2H5, FBRS, HAGHL, SLC38A2, XRCC1, ZNF143, M6PR, GLUD1, DPH5, CNOT2, AP4B1, ERP44, NPTN, TSPYL5, RNF43, HEATR6, SAP18, ZNF480, CUTC, PPP1R3D, TOB1, NR2C2AP, BANF1, GADD45B, CDKN1B, ANAPC11, PRKCSH, PPP1R15A, EIF3H, CCNB1IP1, NAP1L1, COX6B1, ACIN1, COIL, RAF1, APEX2, PPIC, ZNF695, WDR36, BTG1, MON1B, CITED2, PRPF39, GTF2H3, RPL13, ZNF24, RPL23A, DLD, SLC39A11, SDF4, DLGAP5, BYSL, STX17, DBI, IFT57, BIN3, MFAP1, CSNK1D, ZRANB2, FTO, TMSB10, INTS6, RAB5B, ZNF581, KAT5, NFAT5, COX7A2, PDIA3, RAB7A, CD44, AKAP8, ETAA1, RPS28, PDIA4, RPL39, TUT1, NIP7, LARP7, COMT, RPL7A, LGALS3BP, COX7B, APOD, CLDN7, SKIC8, CCDC124, ZNF280C, RPL38, BMP7, NPM1, MTX2, PSMG3, ATP6V1F, MAGOHB, PPP1R15B, ACTN4, HDAC2, CALU, TET2, STRAP, CD63, ZG16B, PRDX2, GOSR1, PSMB3, NOB1, MKRN2, PEX11A, RSBN1, BACH1, GSPT1, GGA3, CDK10, RRP1, TMX1, PDHA1, SNX14, NECAP2, LMAN2, CDH1, ZNF23, OCIAD1, VAMP7, RINT1, RNASEK, LIN52, AKIRIN2, ZNF121, CALR, PRC1, MEPCE, POLR2I, UQCC4, DAD1, ITCH, TMEM120A, MRPL9, GANAB, UNK, DUS3L, PXN, SRP54, HDLBP, TRIP4, RRP15, ERH, ETFA, RPS20, ATF7IP2, TMEM9, S100A10, CADM1, C5orf15, HES1, NR1H2, POLR1C, RDH11, ABHD4, ENY2, HEATR5A, ANXA5, NDUFA3, MEST, CPNE3, S100A8, RNF4, ERP29, FKBP1A, TPT1, SERTAD3, ASAH1, DDX23, CCDC59, CWF19L2, EIF4E, GMNN, ARF4, EEF1B2, GPN3, SMC1A, POLR2H, LMBR1, GNL3, EPN3, TMEM69, PPIB, RAB3IP, MGST1, HSP90AB1, TTC9C, MEA1, RPL7L1, CDCA3, RBX1, NDUFB9, COG4, COASY, NDUFB6, COPZ1, CAPNS1, RBM10, SDR42E1, ESCO1, UQCC6, CAPS, NCOA3, RBBP6, CLIC1, XRCC6, SPINT2, PAK2, SRI, VPS35, UQCRB, YIPF6, DDB1, ANKRD46, TMEM60, NOPCHAP1, NUCB2, HSPB1, PTGR2, NSL1, GOPC, AIFM1, PUM1, METTL3, CBR1, XBP1, SLC39A8, METTL2A, METTL1, NDUFB2, IER3IP1, MXD3, SERF2, CWF19L1, ZNF765, ZNF552, TSC1, BRCC3, TALDO1, BSG, TRAM1, ANGEL2, GHITM, VRK1, ZNF217, MRPL50, UQCRQ, TAF8, HPRT1, RPL37, IER2, BDH2, CBX6, UBAP2, PUS7L, WDR20, TBCC, ING5, PTMS, CSTF1, RPL21, KGD4, SIN3A, AP2M1, COG1, KCTD10, RPL37A, DDB2, MED6, NDUFA10, ING4, ZMIZ1, UXT, LSM4, NUFIP2, MTCH2, KRI1, YTHDF3, RFX5, IKZF5, SNW1, HYLS1, RAB11A, UTP23, SLC38A1, UPF3B, CASP3, AGR2, PRDX1, CCNG1, SAE1, EIF1AX, FBXL3, ZFP36, TFPI, TRIM4, POP7, CREBZF, CHCHD2, ITPA, CAPZA2, TAX1BP1, MORF4L1, RNF25, TLE3, ARMCX6, FLNA, GAPDH, HMGB3, TMED2, OSTC, MBTPS1, BCAT2, TRIM41, SMC4, RUVBL1, APOO, MTFR1, PITRM1, LDLR, RAE1, SLC25A38, HNRNPA1L2, MB, SCPEP1, MPDU1, CCT5, ACTB, THOC1, LTA4H, EED, RPL23, ID2, CDC123, KIF18A, CYB5A, RABGEF1, LTV1, ALCAM, LRPAP1, STRADA, ZNF431, FXYD3, VPS72, LIPA, ZNF195, PCYT1A, ADH5, ACTG1, FOS, STOM, TSPAN6, C11orf58, MTRFR, SUPT4H1, PSMD9, ANXA7, KANK2, COX7A2L, SF1, ANKZF1, DUSP3, LGALS8, HELQ, SIAE, SPC25, CDK4, LSM7, CHRNA5, PARP2, NOP2, ACTR10, MT1X, ZNF317, PNRC2, ANKMY2, TNFRSF10B, VDAC3, FASTKD4, ZNF7, UBE2N, GOT2, RTN3, CDKN1A, CKS2, DHPS, PPIG, MSMB, AMD1, APOL2, PRDX3, MTBP, FDFT1, C6orf141, CD99, SUB1, PDIA6, HSPA4, CSTF2, INTS12, PAPSS1, MBD4, POR, COX19, NOP16, CNOT4, MRPS11, PIN4, ATF5, GGH, FTL, RPS12, PSMF1, DDX3X, TXNL1, OAT, MRPL39, LEMD3, CLTC, ZNF468, HEXIM1, CCDC9, RPLP2, RAB1B, ERGIC3, TBCA, TCHP, PRPF3, WTAP, S100A6, CFL1, RPN2, BCAS3, PGK1, SCD, UBE2L3, NDUFS1, GDPD3, KLHL28, AFMID, ELMO2, RFWD3, USP3, CYBA, FASTKD2, ELF3, DYNC1I2, ZNF700, MRPS33, TSPYL4, BTG2, RBMX, FBL, CAP2, SEC23B, ETFB, ANXA2, SET, SLC30A9, SVIP, SACK1B, COXFA4, FANCL, NUP43, TEX14, ROMO1, EDC3, TCTN3, POLR1A, CD151, HLA-DRB5, ZFP36L1, VDAC1, VHL, KDELR1, MAGI3, PIAS4, MCTS1, SNAPC5, POLR3F, SCCPDH, EVPL, ZNFX1, PRPS1, DHFR, ARPC3, CDKN2C, CALCOCO2, DMTF1, ZFYVE21, TAF9B, CEBPB, ELOF1, ANKFY1, GNAS, RMND1, HSPA14, NSMCE1, HADH, PRIM1, CCDC25, ELOVL2, CBX5, UBE2A, NDUFAF2, NOL11, PSMD2, ZNF254, EIF3E, CHID1, EXOSC2, ALG8, MARCKS, PMPCA, NQO1, IQGAP1, MRPL17, TOMM22, ADI1, MYL12A, RALA, WDR48, INPP4B, ZNF43, MRPS18C, TPP1, MED28, TGS1, ZNF706, HTATIP2, ZWINT, SLC29A1, NCBP2, CYB5B, KITLG, IER5, COMMD5, OTUD6B, NUCB1, TUBD1, KRT80, ZNF100, LIMA1, SERPINA3, ALKBH6, CALM3, ZNF267, VPS18, TPI1, FLNB, FOXA1, PLD3, MPZL2, SLC25A5, RNGTT, IFITM2, LSM3, RPS5, DCLRE1B, ZNF766, UBE2V2, CEP290, PPP1R12A, PSMD7, RAD23A, METTL2B, MYO6, CALM1, BUD13, RPL28, CLU, UTP3, TMEM116, ABHD2, SKAP2, EIF1, SNRPB2, SYPL1, MYL12B, TERF2IP, LCN2, ARLN, HBP1, EIF2B4, PAPOLA, NINJ1, SERPINB1, PTGES3, ZSWIM6, IMP3, ZNF675, OLA1, RBMX2, GTF2H2C, ZDHHC9, TRAF3IP2, SCAMP1, RNF138, RPL30, CENPF, DYNLRB1, HSPA5, HNRNPC, CHD2, DPF2, MYADM, MTUS1, TUBA1B, ADAM9, VGLL4, ZNF33B, IRX5, SUMF2, EIF3G, ATP6V1G1, BCAS4, BLVRB, OGFR, CABYR, RPS27A, CDC42SE1, CLK4, DRG2, LMAN1, PNN, TMEM14C, DNAJC15, PREB, DDIT4, CYCS, MGP, RPL18A, RAB9A, RFC5, RSBN1L, RWDD3, RSRC2, IPO5, WDR53, ACTR2, PLEKHA7, USP53, GPATCH1, ZMYND8, RBM23, FBP1, SRRM1, HMGB1, NUDT16L1, BCAP31, SETX, SEL1L, GSTO1, SLTM, SLC27A4, ZNF75A, RNF6, SIRT6, COX4I1, GPX4, DHRS7B, FRMD5, RPL10A, SOX4, SSR4, ATP6V1H, UBR1, SNRPD2, SNRPE, BOLA1, PPM1D, OAZ1, MBIP, NHSL1, CD59, NUDCD1, PPP6C, OSGIN1, RPL31, TXN, NME1-NME2, HNRNPH1, DDIT3, DHRS7, YWHAB, FSAF1, SYAP1, TMED10, RPS2, GEMIN6, PLEKHM1, IFRD1, ANP32E, ST13, ZNF738, GADD45G, MASTL, PHTF2, LSM5, SS18L1, INCENP, RARA, BSCL2, TIMM8B, SPNS1, KRABD5, RPL19, YIPF5, LY6E, C11orf52, RPS21, REEP5, CST3, RAB11B, MRRF, PSENEN, BNIP1, EIF3K, PDRG1, TMEM192, RSU1, XPC, TMED9, RPL27A, SQLE, IFITM3, SAP30BP, SNRPA1, SAT1, PITPNB, MDK, ORMDL2, PAFAH1B3, PSPC1, AEN, CCDC47, APEX1, NDUFB10, RAB1A, CORO1C, CLP1, POLR2F, SLC39A6, SUCLG1, PSAP, SUV39H1, CYP2R1, CANX, TCERG1, TTC5, RPL10, NDUFB7, ZNF3, JUN, FYTTD1, SF3A2, IFT20, STT3A, MCL1, SEZ6L2, PUS1, PMS2, LAMP2, MAGT1, MTHFSD, POLR2G, CBX8, TSPAN15, SDHA, TRAPPC6B, YME1L1, NAT14, PDCD5, MRPL52, MCRS1, FAM32A, PTPN1, SNRPF, GAA, RPL27, BAG3, ELMOD3, ZNF22, ZNF449, POLR1E, NUP35, ZFYVE1, ZNF394, LSM6, ZNF789, ZNF428, IRF3, SURF6, DCP1A, ADK, OAZ2, OGDH, COX17, RRS1, XPNPEP1, PSEN1, TFRC, MTRF1, NDUFS8, TMEM138, CSPP1, CISD1, ASMTL, IGFBP5, TCEAL1, DSTN, PIH1D1, ASNS, UBXN7, ECH1, SERINC3, DIDO1, CD9, C14orf93, ZNF800, SEC61A1, ID3, ZNF761, CDK5, EIF1B, CEP70, TMEM64, ZBTB17, ALDOA, CDC6, GPI, PPAT, DNASE2, GTF2E1, CRYZL1, TMEM14A, IFITM1
